Paper: PMC11470814
Gene lists read by software from the paper's tables and supplementary files (Rummagene). Names were converted to human gene symbols, whatever the organism studied; row order is not kept.

Column: CDTP2024-7054039.nxml-Table_1-Gene_name
Genes (6): PRMT1 IRAK1 CREB1 PLXND1 APLP1 CREBBP
